Gene lists read by software from the paper's tables and supplementary files (Rummagene). Names were converted to human gene symbols, whatever the organism studied; row order is not kept.

Genes (23): B3GAT1, CCR6, CCR7, CD14, CD19, CD27, CD38, CD4, CD8A, CR2, CTLA4, CXCR3, CXCR5, FAS, HAVCR2, ICOS, IL3RA, IL7R, KLRG1, NCAM1, TIGIT, TNFRSF13C, TNFRSF4
Column: DataSheet_1.docx-0-Marker
Caption: were stained with a panel of 38 antibodies (37 for clustering, 1 for viability) (**Supplementary Table 1**)  Click here for additional data file

Paper: PMC8490633
